Gene lists read by software from the paper's tables and supplementary files (Rummagene). Names were converted to human gene symbols, whatever the organism studied; row order is not kept.

Genes (33): ARSL STS TBL1X CASK ZFX GPR143 OFD1 DDX3X SOX3 KDM5C PRKX SPRY3 EIF1AX SHROOM2 XKRX RBMX USP9X ARSD PNPLA4 AMELX KDM6A XG UBA1 VCX ARSH ARSF BCOR GYG2 VCX3B MXRA5 NLGN4X TMSB4X RPS4X
Column: evt139.nxml--Gene
Caption: find evidence of two strata within the previously described stratum 3 (fig. 1 and **table 1**)  Summary of Clusters Identified from the Segmentation and Clustering Algorithm and Comparison with Previous Definitions of StrataPhylogenetic[3]–XGGYG2ARSDARSEARSHARSFMXRA5PRKXNLGN4XVCX3BSTSVCXPNPLA4*KAL1TBL1XGPR143SHROOM2AMELXTMSB4XOFD1TXNLGEIF1AXZFX*TAB3BCORUSP9XDDX3XCASKKDM6AUBE1XKDM5CRPS4XXKRXRBMXSOX3HSFXSPRY3

Paper: PMC3814197
